Gene lists read by software from the paper's tables and supplementary files (Rummagene). Names were converted to human gene symbols, whatever the organism studied; row order is not kept.

Genes (2451): GRIN2B, RAPGEF4, SLC16A9, PPFIBP1, RGS9, B9D1, HOXD1, PTPN11, AFAP1L2, PSME1, ENG, EFEMP1, UCHL1, IL6, DECR1, ARSG, LPAR4, SORL1, TMEM102, MYZAP, CCDC171, BCAT1, COL4A5, MAP2, SHFL, ITGA8, NMI, TUBA4B, TRPC3, LOXL1, SDR16C5, WHRN, VEGFA, CHRD, SCUBE3, HSPA2, FRMD4A, ZHX3, VAV3, TJP2, LPP, OSR1, CRISPLD1, ELAPOR2, SGMS1, EXOSC7, PRRX1, CRTAC1, B2M, ZYX, NFE2L2, GATM, CREB3L3, COL21A1, ZBTB7C, HOMER1, CTSC, PLD5, IGFBP5, C12orf75, IFRD1, RGMB, RDH10, RBBP6, ARHGAP31, COL9A2, SP9, CNTN1, LONRF3, AVPI1, SAMD5, OBSL1, NDNF, CENPT, TGFB3, DBP, SPHKAP, ERICH2, RABGGTA, PLK2, ABCA5, SLITRK2, STK32C, COL9A1, FAM13C, MBNL3, FOSB, SEMA3D, KCNC2, SKAP2, FIBIN, P2RY1, NRXN2, TOX3, CCDC107, HBEGF, HMCN1, BMPR1B, ZFPM2, MAGI3, ARAP2, DPT, SEMA3C, FAM171B, PDGFRL, PDE1C, TRABD2B, DBN1, OLFM1, HP1BP3, MXD1, NFIB, FLII, BTD, VEGFD, NAXE, IGSF8, CLGN, UACA, RGMA, PECR, GGTLC3, SNTB2, APOD, SPARCL1, C21orf91, PIP4P2, GPC4, LRP1B, SORCS3, TMEM132C, LRRFIP1, GNG8, LAG3, NT5C, ARFGEF3, FMOD, NETO1, MGP, SUSD2, MOXD1, HSPA1A, DIRAS2, FOXC2, HOXC9, STEAP2, ANGPTL2, GREM1, PNRC1, LRP8, ADAM12, CLDN11, LPL, ITGA6, PDZRN4, TMEM47, CYP1B1, PARM1, NOSTRIN, CLDN7, SULF2, ITGA10, KAT6B, PITPNM1, SVEP1, EIF4G1, NUSAP1, COL16A1, KLHL13, MVP, KIAA0930, MEOX1, ZNF536, MCF2L2, CPXM2, LRRC4C, MOB3B, CACNB2, SIL1, SULF1, PPFIBP2, LMNA, SENP6, DPEP1, ADIRF, DOC2B, POLR3G, LSMEM1, DLX5, CYFIP2, ANXA2, SULT1B1, COCH, STAMBPL1, CCL14, GRID1, OGFRL1, TRPC6, FABP7, CA4, KRT16, CHRDL1, ASAH1, KIFC3, SNX30, CAMK1D, ARRDC3, FABP3, ATP10A, RAD54L, CADPS, ITGA4, S100A16, VASN, OLFML2A, ADAMTS4, DOCK9, TFDP2, CD47, MACF1, TNNT1, FBXO33, DTNA, ODAD2, TUSC3, CHN1, FAP, POLQ, GFRA1, DKK2, LGR5, INPP4B, STARD3NL, PLPP3, APOBEC2, ZEB1, RGS10, MTERF2, MYRIP, SERGEF, NETO2, MAOA, AGT, AK1, MSMO1, MIMS2, PHF20, GATA6, PHACTR2, FXYD1, APIP, TAGLN3, PCDH19, SPATS2L, THSD7B, PLEKHH2, C15orf61, XAF1, TM4SF1, ELF1, TMTC1, BLVRA, OMD, ELMO1, DIRAS3, PLD3, NFKBIL1, CCDC116, NRXN1, DIXDC1, ZIC5, BZW2, PTPN14, TAGAP, PI16, FZD10, TNNT3, RNF208, ANOS1, CCDC69, TRIP10, IDUA, KIF26B, HTATIP2, CDC42EP3, NR1D2, LAMB2, FREM1, IGF2R, CERT1, HTRA3, LRRC7, TLE1, SRGAP1, B3GNT2, CAP2, ADAM19, SAMHD1, CNTNAP1, KCTD8, RAB1A, TNFRSF11B, IL34, SSBP1, GSTP1, PDGFA, PDLIM1, CADM1, SOX5, ARHGAP28, SLC17A6, SWAP70, TPMT, SFN, TENM4, LIN7B, KAZN, THBS2, SLC27A6, ST3GAL5, NR2F1, SORCS2, P3H2, TIPE3, HYAL1, SORT1, AGFG2, OSR2, EMP1, KIF5C, MYLIP, IGF1, CHD7, NPAS2, EGR1, ILDR2, SEMA5A, SLC16A7, PLAG1, SIM1, SPRYD7, NTF3, PLCXD3, MYL11, CAMKK2, AKAP12, MAP2K5, CDH2, NASP, CDH10, MAMDC2, GALNT10, KCNJ8, SNX10, FDX2, NAV2, DMAC2L, TES, RAPGEF5, TENM2, SIX4, MAP3K6, SVIP, DISP1, SIK3, FGD4, RPGRIP1, ACTN1, FRMPD4, HOXA3, TCEA3, ZNF462, JAM2, NKD1, MSI2, SESN3, DCPS, NECTIN2, WWC2, RALGAPA2, MXRA7, THBS4, TMEM120A, PTPRN, ANPEP, CHD5, CAPG, C1orf54, APOBEC3H, SERPING1, KCNA1, ASAP2, ECM1, LRIG1, CMSS1, MFAP5, PTGS2, SELENBP1, MGST2, IRX5, SMIM8, CALHM5, EML1, SEC14L1, MAN1A1, TGFBR3, PLTP, RFC2, RGS4, KIF21A, RHOJ, NET1, SIPA1L2, MIF, KLF4, ADAMTS15, ARHGEF25, BICD1, ARHGEF26, SUMF2, ADSS2, EDA, APLP1, GIMAP8, SCUBE1, RGS16, TNNC2, RSPO2, ACSL5, SGCA, MYOZ2, CCBE1, EXOC6, FST, KIF12, NLGN1, KCNH5, FGFRL1, MINAR2, MT1A, FLRT2, COX6A2, HPCA, FGF10, PROM1, OSBPL10, GJA1, MALT1, AQP1, TOR4A, RAVER2, MCF2L, VCAM1, PKD2, CELF4, FHL1, DGKI, SNTB1, ABCG2, ITIH5, MYL4, NAP1L1, RDX, ECM2, ADRA2A, ADGRD1, C1QTNF3, JPH1, PTPRE, PMEPA1, FOXS1, ATF3, KCNMA1, NR3C2, AFAP1L1, MBOAT2, CTSD, JUN, IL18, SEMA3A, USH1C, QRFPR, AMN, PLAC9, NCAPH, FAT4, PKP4, PXMP2, EZR, DOCK4, IGSF21, HCFC1R1, ITPR1, CFI, CORO7, B3GLCT, GFPT2, ARMH1, HOPX, AK5, CACNA1C, RIMS1, TLN2, GAS7, ATP8A1, LGI1, GRAMD4, PLAU, KIF15, PCDH7, RBPMS, FHAD1, OGN, GALNT13, PRKCI, FNDC3B, HSD11B2, ASTN1, DHRS7, ZGRF1, TRPT1, MFGE8, SLAIN1, HLA-B, MAL2, RRM2, MEOX2, ANXA11, TMEM108, RAB13, PAX1, LHCGR, BHLHE40, CALCRL, IL4I1, STK26, BCAT2, HECTD2, SLC25A46, ACSL6, PSAT1, IRF2, STK25, PDGFRA, CPA4, RGCC, AMPH, GNG12, HOXB7, EYA4, GPC6, GABRA3, BARX2, FAT1, KCNK1, SH3TC1, SLC1A3, TNMD, ZIC3, WBP4, CCDC166, EPB41L4B, NUDCD2, PKIA, PDK4, CSMD3, GALR1, CPAMD8, GRIA2, FRMPD3, RBMS1, AMPD3, MET, TXN, ARHGAP6, ADAM23, ACSS3, HOXA2, KANK1, ANKFN1, DLL3, CXCL10, STMN2, BOC, MRPL57, ZIC1, CTRB2, MYRF, RARRES2, ELN, LMO4, SEC14L2, SLC43A1, TP53I3, RHBDD2, ID1, PLBD1, STEAP1, PPP2R2C, TMEM238, TUBB4B, ASPN, FOXN3, FRMD5, SCRN2, TCF7L2, EPB41L2, MYO1B, ANKRD29, LAMC1, PDE3A, JAKMIP2, SPC24, KCNA6, FXYD5, CCND2, PLCB4, COL4A2, IRX6, ATL1, SLC38A1, PODNL1, SHB, FGF12, MARCHF3, EDIL3, DHPS, EFHD2, CSRNP3, CNKSR3, TXNIP, SRSF7, ALDH3A2, PCOLCE2, SPART, IQSEC1, SCN1A, LRP6, MYO10, IRAK3, VASH2, MCFD2, FGF8, MFAP4, TMEM54, ERC2, PTN, BMP4, GPRC5B, UBTD2, CPT1C, ASXL3, LRFN5, HS3ST3A1, ROR2, CDH13, RARG, GAP43, PTCRA, WNT2, SYDE2, CBX4, HEBP2, KCNK12, THRB, TMCC2, PRSS53, MYL3, PHGDH, PAPPA2, EML5, NELL2, GDAP2, COL6A1, ARRDC4, RARB, AP1S2, MTUS2, BCL2L11, DYNC2LI1, ADD3, ANO6, SNTA1, BMP3, DUOXA2, ADGRL1, SFPQ, ZFHX2, AHR, DENND2A, MAP7D3, ZDHHC2, ESM1, CD9, P2RY14, APBB2, COL3A1, MMP23B, CTNNAL1, DYNLT1, ZFR2, ST3GAL1, MAP3K1, FYN, MDGA2, EGFL6, FOXO1, KIF5B, BAIAP3, CD109, TSPAN15, SGCB, INKA2, DES, SH3BGRL2, HMGCS1, AQP4, MEIS2, CALCA, NOVA1, BRSK1, BTBD3, SLITRK4, NFATC4, DLG2, BRCA1, PTGFR, FNDC3A, ID2, BCL2, ZDHHC1, LGI2, LSR, GMDS, SCX, BGN, SMC6, DYDC2, INHBA, REPS2, MUC15, GUCY1A1, S100A11, CITED2, IRF1, GAMT, MAP3K7CL, RRAS2, TMEM141, FREY1, PEAK1, PIK3R3, STAC, BRINP3, KHDRBS2, TNNI2, GRB10, HAND2, PSMB8, CSRNP2, GATA3, ACP5, EDNRA, GPC3, COLEC12, TIMP2, LRRC45, SLITRK6, NFIX, APOA1, GRIA3, HACD1, MAP1B, OLFML2B, THBS1, REEP5, IGFLR1, AZIN1, SMS, INTS6L, THSD4, EPB41L4A, CD19, CUX1, CNTLN, ID4, PPP1R14A, MIA, SPTSSA, SHISA4, LIG1, ERC1, HOXA6, SCD5, GCNT4, IGF1R, SMPD2, ACSL1, CSKMT, C1S, PLPP1, MARVELD2, COL15A1, CMTM5, MYH9, PPARG, STMN4, C1orf53, RAB8B, NES, ETS2, PROZ, REG1B, CYP27A1, UNC13C, MACROD1, ACKR4, TENT4B, KCP, TAGLN, IL17RC, CCND1, DYNC2H1, ITGA1, FADS3, RETREG1, TUBA4A, COL28A1, NCAPG, IGFALS, SNX24, CA5A, SALL1, ABCA9, ANXA1, SPON1, IGFBP3, RASAL2, EIF5A2, PHAF1, ANO5, RNF150, FAM229B, NT5DC1, KRT13, LRCH1, CBLN4, VAMP8, BASP1, GJC1, C1QTNF5, CYP2J2, ARID5B, LACTB, TRPV2, PROS1, NRP1, ALDH16A1, ISYNA1, ARSI, CCL2, IL15, MYL1, ACP6, WWTR1, ARRB1, RNF149, DTD2, IRAK4, PITPNC1, C1QTNF2, MIPOL1, MITF, DNMBP, SPDL1, P4HA2, PALMD, KIF1A, TBC1D2B, CPM, RFLNB, PALS1, CDC6, KIF20A, FAR2, BMP7, WFIKKN2, APBA2, WWC3, S100A4, SLC6A17, ACTA1, CACUL1, EN1, NR4A2, SLC29A1, PARD3B, FUT8, FGGY, SERINC2, ETV2, ADSL, CYS1, TMEFF2, PPP1R1A, RGS2, LTBP2, LVRN, SELL, CYRIA, IFI30, NECTIN3, SFRP1, MT3, KIAA1217, BTG2, ANGPTL6, KLF3, ITIH2, GLRX, EHBP1, RERG, TAGLN2, THBS3, CPXM1, RAP2A, TIAM1, LAMA2, NFKBIA, TPPP3, TBX4, GDF10, CD24, SYTL5, FZD6, QSOX1, ARF4, CYP2D6, EFHD1, SLIT2, KCTD1, CA8, PPP1CC, ADAMTS17, LYPD6, MAL, ANGPTL1, FMO2, CSRP2, ACVR1C, FBXO32, ATXN1L, TPM2, TIPARP, EPHA4, MCEE, ACTC1, CAPN6, FCGBP, TMEM205, INSR, EXOC3L1, TRIB2, TCN2, ZNF385B, LNX1, ABCC9, FAT3, CCDC192, ITGA11, METTL21C, TOB2, PRDX6, CYTH3, ITGBL1, SNTG2, CYP2A6, MOSPD3, PFKP, LPAR6, STOX1, C17orf58, CLSPN, ARHGEF3, GOLT1A, BAG2, SLCO3A1, ITGA9, NPM3, CFB, KLF13, DTX3L, SLC8A1, INO80C, SPTBN1, TMEM25, RYR2, DIPK1A, PPM1N, SGCD, JARID2, DTX1, LRRC57, ZFAND2A, CD34, CLEC14A, TEKT2, BAIAP2L1, SAMD4A, SCRN1, TSPAN2, CLMP, BEND6, PIEZO2, MPZL2, SAXO6, BEND7, ZSWIM7, KCNK2, ASNS, TNFAIP6, IL1B, RRAS, PDCD4, COL5A1, MPND, NR2F2, RAI14, CTTNBP2, CLIC1, VIM, DOK6, SNX2, PTHLH, SGK1, FBN1, SPRY2, FRMD6, C2CD4D, TMEM26, RCAN2, ECRG4, ADCYAP1, CCL11, ST6GAL2, DENND2B, SCAI, TMEM165, CTXN3, ST8SIA4, TMC6, CCK, DNAJB1, SLIT3, MREG, DMRT2, VGLL3, SMTNL2, EFCC1, LY96, MICAL1, PI15, ROBO1, CYB5A, WASHC3, ADAMTS7, IGFBP4, SOSTDC1, SCUBE2, PCBD1, UBL3, GSE1, CISD1, GRAMD1C, GLT8D2, MCRIP2, CDKL4, AR, CACNA1G, FEZ1, CCDC74A, MTRFR, HDAC9, AJUBA, COL8A1, AFF3, KRT8, TIMP3, EBF2, KNTC1, PSD3, NFKBIZ, GLIPR2, SLC2A12, GPM6B, FRMD3, SLC22A17, TNS1, COL13A1, ANGPT2, CIB2, NPW, CXADR, ELMOD1, GARIN4, CDH8, WIF1, PTPRK, CRABP2, MN1, PPL, LUM, FGD6, RALGPS2, TAX1BP3, NFE2L3, TMSB15B, DEGS1, PDE10A, TMEM18, WTIP, NOXA1, NRN1, PRDM6, MOCOS, GABRB2, RBFOX1, RAD51B, KBTBD6, FGF16, EPS8, TNS3, OCIAD2, GALNT12, CENPH, CNDP2, SCG5, BMP5, HELT, HSPB8, KPNA2, GPRC5C, PRELP, FREM3, GAS2, CAP1, SKIL, PLP2, SLITRK1, TRIM24, TFPI2, COXFA4L3, WSB2, ENOX2, KIF23, CAMK2B, SH3GL3, DUSP16, PHEX, B3GNT8, MANEA, FGL1, FOXP4, EPHA7, SMOC2, PCSK5, MCTP2, SLC44A3, ARL17A, HOXA5, WNT11, NCAM1, AFDN, ASH1L, TRAPPC1, PPIP5K1, COL18A1, ATXN1, SCARA3, PRELID2, MNS1, NEU1, IKZF2, FANK1, TSTD1, CALML4, TAF5L, CDON, HOXC12, GLRA3, SPC25, MAGT1, PRKCH, SRGAP3, MBOAT1, LURAP1L, HBQ1, PALM2AKAP2, NSG1, MAP7, ARSJ, COL4A1, FZD1, GABRB1, NTRK3, TEC, HAS2, YJEFN3, ISM1, UBE2E2, DNAJB5, TRIO, PENK, TRPS1, COL24A1, HOXA13, RARRES1, WWC1, PIEZO1, TPD52L1, PARD6A, KERA, RIPOR2, PTPRZ1, NEFL, PLAT, CFD, ABLIM1, THPO, LZTS1, B3GAT2, HOXA11, CNN3, DEUP1, FZD3, TMEM200C, HMGN5, ELOVL4, VPS13B, IER3, C3, CHL1, GRK5, TP53I11, ARHGAP42, OTOR, ANGPTL5, FGF18, CNTNAP4, COL6A6, IFI6, ADAMTSL2, BICC1, SFMBT1, CBR1, HSPH1, MOSPD1, CFTR, LGMN, PPFIA2, FMNL3, PEG3, THSD7A, NPY, ZNF703, DCBLD2, NEBL, NME9, GSTM4, AHCY, NHSL1, HOXD11, RNF34, SHC3, ZFHX3, ADAMTS2, LDB2, CA10, HS3ST1, CIMIP2B, NCS1, ISOC1, LY6E, HSD11B1, TENM1, PRRX2, OGFOD3, SNORC, HTRA1, CYCS, LRRK1, DDAH2, BHLHE41, RORA, NUP37, TNRC18, ASIC3, HOXD9, CPT1A, FILIP1L, NCOA7, MGAT4A, PODXL2, CLDN10, AIF1L, ALDH2, PDGFC, ODC1, AOX1, SEMA3F, NAALADL2, OSTN, ZDHHC3, FGF5, MGAT5, EPHA3, ENTPD2, HS3ST4, RPS4X, SPP1, HAUS3, WNT5B, TMEFF1, DNAJC28, TUBD1, JPH2, CGNL1, CDC42EP1, S100A2, HOXD3, SCHIP1, SH3RF2, IGF2BP1, FMN1, ADH6, TSHZ2, GRAMD2B, KHDRBS3, PCBP3, CILP, PREX1, PLD1, PLPPR3, SAT2, PDF, DESI2, SMOC1, FZD4, MPDZ, MAPK7, PAPLN, DACT1, DOCK10, DOCK8, MMAA, ACAA2, GMPR, IL27RA, S100A10, TMEM158, COL4A6, MUC1, TPM1, NCAM2, RUNX2, NRCAM, NTN4, FUCA2, LIMCH1, DCN, GUCY1B1, HSPA4L, HOXA7, ADA, PEA15, UHRF1, KCTD16, ERBB4, BCHE, AVP, LRRC24, TMOD2, TMEM38B, TENM3, EBF1, TSPAN18, S100A13, MCUB, FLT3LG, CXCL14, CNMD, PDS5B, MPP7, FGFR2, STK39, EEA1, MLEC, FDX1, HUNK, DUSP4, KIF1B, MTSS1, STAP2, CRABP1, CASD1, DCBLD1, RSPH9, NFIC, CCDC88C, CDK1, TSC22D2, MEIS1, CNTN4, CXXC4, OSTF1, GOLIM4, PLOD2, CHCHD10, ST8SIA1, STAT4, FGL2, PDPN, ADGRG6, NR4A1, ACY1, LSM2, CFAP276, PHLDA1, GGT5, VLDLR, HSPA6, HDLBP, CDKL5, ENAH, ZNHIT2, MAPK1, FAM174B, EDN3, ZBTB20, C11orf71, ACBD5, ITGB7, CAVIN3, SMAD9, ADAM22, ALAD, TBX15, NFATC1, BMPER, SEMA3E, MIER3, ANKH, ACER3, DPP4, CDK2AP2, MARCKS, SERPINI1, FAM107A, RRBP1, FANCD2, CPZ, SPOCK2, LITAF, KLF6, ADAMTS12, CHRNA3, SLC35D1, MED13L, PKIB, ZNF804A, PRKAR2A, SSBP2, GASK1B, HOOK1, CHST9, NOL3, F3, PAWR, TESC, FUOM, SYT13, COL11A2, ATP2B1, DNER, P4HA3, FOXP2, DDX28, ECI1, CD248, FAM184A, IRX3, KLHDC10, FRMD4B, CARD11, NUPR1, TUBA8, HMSD, KIF9, RGS7, FBLN1, VSTM2L, NIPAL1, SLC25A13, SPRN, ACOT9, KCNJ6, EPSTI1, SIPA1, PDGFD, TENT5A, TNFRSF12A, PLS3, CHD1, HMGCR, NID2, RET, CNKSR2, MPC1, CAV2, ENPP2, PHLDB3, CDCA5, SLC22A31, GULP1, BSG, AFF2, LOX, TERF2IP, CREM, TMEM176B, AVPR1A, CCDC80, LTC4S, RHBDL1, DLK1, SIRT1, ADCY4, MECOM, FHOD3, FNBP1, CMTM8, NRTN, BACH2, ADGRB3, ARHGDIG, TMTC2, HOXD13, PLPP2, CDKN1C, AMMECR1, GBP1, PARD3, SLC4A3, TMEM91, PTPN3, ACSF3, TBX3, ABI3, FLRT3, GLMN, NICOL1, TNNC1, SEMA4D, HAPLN1, ZIC2, CNR1, CNN1, ADAMTS16, SSX2IP, NRG1, APOBR, GALNT16, APP, BST2, TRPV4, POSTN, PLEKHG1, ANTXR2, NACC1, ABHD11, ENPP5, SCARB1, RFLNA, AMIGO2, SLC5A2, ACAN, ADAMTS18, SLC35F1, ACTA2, RCAN1, RSPO3, TRAF3IP2, CISD3, RIMS2, THYN1, SOX9, CSF1, CERS4, C1R, SPA17, PCDH9, COL12A1, RNASEH2B, SORBS2, GADD45G, PTPRO, GEM, TOX, DOCK11, DDAH1, FKBP5, GUCY1A2, PPP1R15A, KIF2A, SIPA1L1, AMELX, PDE1A, COL5A3, PLAC8, JAG1, RGL1, NDRG1, CCL26, PLA2G7, TMTC4, COL1A2, FER, FAAP20, LRRC42, CPE, ATXN2, IFITM5, SCT, SGCE, LRRTM3, CLDN1, IRX1, ME3, TGFB2, CTSV, ARHGAP29, SLC16A2, CARD10, ADAMTS3, NKX6-1, MAGIX, CACHD1, MEIOC, DNA2, MYO1D, TTR, CHRDL2, REM1, CKAP5, JCAD, PARPBP, DENND5B, CHN2, IGFBP2, COL2A1, RUSC1, CHAF1A, PAIP2B, EMP2, PAX8, RNF207, CILP2, RALA, SSC5D, ADGRL3, RAB32, CTTNBP2NL, SCMH1, ANK3, PKMYT1, SSBP3, KCNN2, AMOT, PTGIS, TTC3, CTIF, AFF1, GLT1D1, CMIP, SMYD2, NELL1, IRS4, SYNE1, CST3, CAMK1, CCN3, SEMA6D, RHOB, ZNHIT3, TIAM2, TTC39C, SQOR, TGM2, ZNF688, RAB9B, FHL2, ADK, FSTL1, PTPRD, RBM24, TFAP2A, IGF2, CYB561D2, ARHGEF28, IFI27L2, TSPAN5, CES1, SLC7A1, EPHB3, CKB, LRRTM1, IPO4, NRG4, CELF2, TONSL, SYNE2, SLC16A10, C4orf33, PLCE1, HIVEP2, SMARCA2, NFS1, PIR, RGS7BP, PYGL, LRRN3, DCAF15, CCDC148, SBSPON, PCLAF, ALDH1A3, HERPUD1, ABI3BP, MYO1E, CD302, LPCAT2, GRIA1, DCLK1, PLAGL1, PPP1R3C, NIBAN1, SLC7A11, NEXN, HOXA4, SCRG1, BMP2, FAM86B2, ME1, APOE, PTX3, CIDEA, CCNL1, SFRP2, KLF2, HMCN2, ARHGAP22, PTPN13, H2AJ, PAGE4, DUSP6, GRAMD1B, COL4A3, MYL9, AOPEP, MTRF1L, DYRK3, DNAJC3, JAK2, PRKG1, LUZP2, PLAAT3, GABRA2, EPHX1, CNTNAP2, IGFBP7, F2R, MATN1, FAM107B, LIFR, C1orf21, LYNX1, SCIN, ZFHX4, WNK4, CCN2, EGLN3, SUPT3H, TBX18, BLM, CDH12, NPPC, VSTM4, BDNF, FZD8, NHERF2, NXPH2, SLC7A10, PPM1L, TRHDE, SAMD12, RGS12, PITX1, NLGN4Y, TGFBR2, ITGAV, LDLRAD4, MCM5, S100A1, DPP10, OXT, AZIN2, TGFBI, C7orf57, MAST4, MFHAS1, CTHRC1, NRK, FZD2, LRRC8D, GOLM1, ABRACL, ALDH1A2, BTBD9, PPTC7, ORAI1, ADAMTSL1, NID1, B4GALT1, ERCC6L, LTBP1, TRAF5, IFT74, MSTN, GCH1, SREBF1, ASAP3, PTGES, COL1A1, GRID2, PCSK1N, GSTM2, PRXL2A, CGREF1, GABRA4, PRR7, LIMA1, SOBP, ADCY2, SLC26A2, ADCY8, MRAS, ELL2, WFDC2, STX7, KCNH2, CKS1B, ANKRD6, RGS17, DAB1, PCDH17, PLXNC1, CSGALNACT1, PSPH, FAAH, YPEL2, CCER2, CLU, S100A5, DLC1, ATP8B4, MCU, CTBP2, SLCO4C1, FLI1, CASTOR1, CLCN5, NDP, BCS1L, EDNRB, SOX6, CERS6, CLIP1, FAM20A, PAPSS2, BORCS5, LRP3, RASGEF1B, ITIH4, HMGA1, TNXB, SFRP4, MX1, MACROH2A2, SIX1, NFU1, SUSD4, DDR2, NGF, NEDD4L, RASSF4, IFNGR1, MPPED2, COMP, SYNJ2, SUB1, C1QTNF7, YWHAH, DACH1, IRX2, NTNG1, CDC50B, GNG11, TMEM132A, PLOD1, ISG15, CHST11, LAMA3, FRZB, OVGP1, ACTG2, PRCP, PTGDS, MEST, ITGA2, B3GALT2, CBLB, SAMD11, LRRC3B, EMP3, FHIP1B, MAGI2, ADGRA2, ATP1B1, UPK3BL2, FYB1, CIART, COL5A2, CARMIL1, FAM241B, ANKRD44, SMIM18, PAM, CST6, TNPO1, CEP85L, DTNB, DSP, SPTBN4, TSPAN4, CTNND2, PTGER4, EBF3, DHRS3, RAB3B, GADD45A, COL6A3, ALDOC, DDT, HOXD10, NOS1AP, IFIT3, ZEB2, ALCAM, MUSTN1, PLA2G4A, NUDT8, A2M, ADAMTS19, MANSC1, EPB41L3, ENC1, KRT18, ARSA, CLEC11A, ZDHHC14, OTOS, KLHL7, LMO7, DST, MME, BEX5, LRRN1, PAFAH1B3, NEFM, DBNDD2, GAS6, LONRF1, AADAC, IL13RA1, MRPS6, ZNF521, DDHD1, NWD2, LRIF1, ARSK, LRP4, AGTPBP1, PLXNA2, NPFFR2, SOCS5, GTF2IRD1, SASH1, ALKBH7, MID2, RBP4, BMP2K, DNAI7, PIK3R1, PDLIM5, NTN1, SERPINF1, TARS3, SRPX2, PPIL6, COX4I2, COL22A1, PTGR1, NPY1R, CADM2, CFAP210, MAPK13, CA11, CD164, IRF2BPL, CPNE2, RAMP2, RAB33A, ARHGAP10, DOK5, MIER1, ADAMTS9, ZNF827, ADSS1, EGFLAM, PLEKHA5, CNTNAP5, CACNA1D, SCARA5, EPYC, NRG2, CYP39A1, SHISAL2B, APOM, EXOC1L, KDR, TLE4, LDHA, ZNF385A, MGAT4C, ACCS, PLXDC2, IL16, WASF3, H2BC18, COX6B2, AFAP1, CXCL6, SORCS1, SEPTIN11, FBN2, CBR3, BRD2, RBPJ, HEBP1, COL25A1, LYPD1, CCDC186, SPSB3, PLSCR4, NHS, ATRNL1, ORC1, PCDH11Y, BACE1, MYL6B, ASPH, TAFA2, TF, MTMR7, PEG10, CRIP2, CCDC170, RHOD, HSD17B1, SLC16A11, COL26A1, CROT, DLGAP1, HOXB9, RGS6, ZNF385D, LBX2, SPOCK1, ROBO2, ENPP1, SLC15A3, VIT, ZSWIM6, AMH, COL11A1, TWIST1, GPR37, SLC40A1, PALLD, GPATCH8, SERPINE2, CNTN3, PTX4, HIVEP3, H1-2, COXFA4L2, IFITM2, PRSS35, POLL, MMP16, HIPK2, TMEM50B, SLC38A4, GSN, CLEC3B, SPON2, TAC1, UBASH3B, TM7SF2, F10, LGALS3, CCNE2, CAMK2N1, HOXC11, RND1, CDO1, NBL1, DMD, BFSP1, NEGR1, ARHGAP18, SDC3, FLT1, SLC2A3, DCHS1, DUSP5, NBEA, CRYBG1, DSTN, LAMA4, EMX2, CLCN3, PREX2, CXCL9, MSRB3, AJAP1, PBX3, OLFML1, ELOVL6, CATSPERZ, PPP2R2B, CD151, ADGRA3, PMP22, DDB2, WASF1, FABP5, SMURF2, IBSP, GRTP1, CDKL2, BTG1, MICALL2, MDFIC, UCP2, GPX3, SLC4A10, RASSF9, TCF4, GRK3, ZDHHC21, SEL1L3, NT5E, NCALD, SLC9B2, SAMD1, EYA1, ALDH1A1, KRT222, MEDAG, PPDPF, MATN2, GLIS3, TSPO, TEAD4, SPRED2, PGM5, MAPK8IP1, BAMBI, FERMT1, CGAS, DAAM2, COL14A1, STOM, NUP214, DNAJC18, SYTL1, ABCA1, MTCH1, STX2, HTR1F, PTGS1, PPP3CA, DTX2, ARHGAP20, KITLG, OXCT1, GFRA2, TNC, CD55, ETV1, DKK3, ZNF618, AKR1E2, CXCL1, ADAMTS6, MKX, ADGRG2, CCDC138, ATP8B1, FADS6, SYNPO, RAP2C, ZFP36, ANGPT1, LGR4, STXBP2, TEX9, AGTR1, RRAGD, FOXP1, CLCN4, CABLES1, CPNE4, IGSF9, GABRA1, TRPC4, WNT2B, TAF5, NNAT, SEPTIN5, EVI5, SLC1A4, GNG2, GLIPR1, ABCA6, ALDH1L2, CHODL, COL6A2, CCDC28B, FILIP1, GRIA4, CCDC88A, RUFY2, APBB1IP, PACRG, DCLK2, HS3ST5, GRIK1, PDE5A, MLLT3, FAM13A, SATB2, NT5DC3, PACSIN3, TOB1, KLF5, RAP1A, ITPR2, EHD4, TUBG2, ICAM5, PDK1, STK38, TGFBR3L, PLCB1, MAML2, SLC4A4, TNNI3, ISCA2, CBLN2, HYCC1, LAMB1, CITED1, OTULINL, ETS1, SEPTIN4, TRIB1, VAT1L, THSD1, EYA2, CRIP1, PCCA, FAM216A, ADD1, SAMD9, SPATA18, NUDT21, NIPAL3, RPRM, PI3, MYL2, SELP, SGIP1, IRF6, PLCL2, ITM2B, NIPAL2, FRAS1, NIBAN3, B4GALT6, ADRB3, TMEM132B, F2RL2, SCG3, RND3, SLITRK3, GRP, CYBA, VWC2, PPP1R9A, FKBP9, PHACTR1, LSAMP, RAD54B, BNC2, CA3, PELI2, FAM177A1, SYT9, FGF7, APEX1, TNFAIP8, TBKBP1, GABRB3, CLSTN2, EPHB2, NEO1, ASS1, DPYSL3, PDE3B, COQ10B, NDFIP1, ROR1, CTSH, TNNI1, STYXL2, PTMS, TRIM2, DMXL2, FOS, DSEL, CHRM2, STK33, NAV3, ANK2, CDH7, DTL, KCNK5, EDN1, VWA2, PAOX, DCC, GGCT, GXYLT2, RGS22, ZWINT, PRDM8, SYNC, CELA1, CD200, KAT2B, TLL1, ASPHD2, SIK1, CKMT1B, CPEB2, BCAR3, BRIP1, UGP2, C16orf89, PAMR1, RAB3IP, COL9A3, GPX1, KCNK7, PKDCC, PRKAR2B, FNDC5, CENPK, FBLN7, RHPN2, GRIP1, KCNG2, PCDH15, COL8A2, LHB, PNP, MATN4, RALYL, GALNT18, TUBG1, JUNB, CACNA2D1, SPRED1, KALRN, ATL3, ITSN1, VCAN, CADM4, SLC26A7, ZNF608, HS3ST3B1, DNAH7, LPIN2, SYT1, PTH1R, RARS2, MEF2C, DENND2C, RTN2, NFATC2, LMO1, PERP, GATAD2A, HINT2, NKAIN3, RAB27A, CPA1, PDLIM3, XYLT1, ST3GAL4, SLX1A, CEMIP2, NRGN, CADPS2, NEDD9, TAFA1, FAM162B, GPI, KRT19
Column: mmc11.xlsx-Table_S10-Unnamed_8

Paper: PMC12475866 (part 6 of 6)
